Gene lists read by software from the paper's tables and supplementary files (Rummagene). Names were converted to human gene symbols, whatever the organism studied; row order is not kept.

Genes (5): TUBGCP4, MZT1, TUBGCP6, CXCL8, TUBGCP5
Column: 2894.pdf-1-H_sapiensa; 2894.nxml--H_sapiensa
Caption: Janski et al., 2008, 2012; Hutchins et al., 2010; Nakamura et al., 2012; see **Table 1**  Comparison of γ-TuC proteins in different speciesGCP1GCP2GCP3GCP4GCP5GCP6MOZART1

Paper: PMC3771951
